Source: Rummagene, which extracts columns of genes from supplementary tables. Genes are given as human symbols even where the study used another organism, and not in the table's order.

Genes (6): HECA, ITPRIPL2, LMO4, RAB5A, STAT2, TMEM167A
Column: 13229_2020_402_MOESM2_ESM.docx-0-Gene_CpG
Caption: expression with SRS and IQ were estimated through a negative binomial linear model using DESeq**2**  Additional file 2. Supplemental results

Paper: PMC7730750
